Source: Rummagene, which extracts columns of genes from supplementary tables. Genes are given as human symbols even where the study used another organism, and not in the table's order.

Genes (12): MT-CO3, MT-CO1, MT-ATP6, MT-ND5, MT-ND4, MT-ND6, MT-ATP8, MT-ND2, MT-CO2, MT-ND3, MT-ND1, MT-ND4L
Column: ECE3-12-e8984.nxml--Cc_Cl; ECE3-12-e8984.nxml--gene; ECE3-12-e8984.nxml--Intergenic
Caption: (ND1–6 and ND4L). The length of the PCGs in these five species is between 11,0**5**  Start and stop codons for PCGs of five neritid speciesCcCOICOIIATP8ATP6ND5ND4ND4LCytbND6ND1COIIIND3ND2

Paper: PMC9170520
